Gene lists read by software from the paper's tables and supplementary files (Rummagene). Names were converted to human gene symbols, whatever the organism studied; row order is not kept.

Genes (51): AIM2, BAX, CASP1, CASP3, CASP4, CASP5, CASP6, CASP8, CASP9, CHMP2A, CHMP2B, CHMP3, CHMP4A, CHMP4B, CHMP4C, CHMP6, CHMP7, CYCS, ELANE, GPX4, GSDMA, GSDMB, GSDMC, GSDMD, GSDME, GZMA, GZMB, HMGB1, IL18, IL1A, IL1B, IL6, IRF1, IRF2, NLRC4, NLRP1, NLRP2, NLRP3, NLRP6, NLRP7, NOD1, NOD2, PJVK, PLCG1, PRKACA, PYCARD, SCAF11, TIRAP, TNF, TP53, TP63
Column: Table_1.xlsx-Supplementary_1-BAK1
Caption: NOD-like receptor signaling pathway and the NF-kappa B signaling pathway ( Figure 4B ; **Supplementary Table 4**)  The details of KEGG analysis  Click here for additional data file

Genes (16): AIM2, BAX, CASP1, CASP3, CASP4, CASP9, CHMP2B, CHMP3, CHMP7, NLRC4, NLRP1, NLRP3, NOD2, PLCG1, TNF, TP53
Column: Table_1.xlsx-Supplementary_2-LASSO
Caption: NOD-like receptor signaling pathway and the NF-kappa B signaling pathway ( Figure 4B ; **Supplementary Table 4**)  The details of KEGG analysis  Click here for additional data file

Paper: PMC10057543
